Source: Rummagene, which extracts columns of genes from supplementary tables. Genes are given as human symbols even where the study used another organism, and not in the table's order.

Genes (35): AKT3 AKT1 ARF1 ANAPC1 AGR2 ALKBH3 ACLY AR ARID1B AHR AKTIP ADCK5 ANLN AKT1S1 ABCB1 ARID3A ARPC1B ABI3BP AKR1B1 ANXA5 ARID4B AGT APEX1 ABI3 ABCC6 ARG2 AKAP4 ALOX15B AAK1 ACKR1 ALDH2 AGO2 ACER2 ARID1A ALDOA
Column: DataSheet_1.pdf-0-Gene_symbol

Genes (38): BCL3 ASAH1 BCL2L2 BAZ1A ATG10 BECN1 ATG16L1 ATRAID ASXL2 ASF1A ATG12 ATG4D AURKA ATF3 BHLHE40 BCL2 ATP6V0A2 BLK BCL6 ATF7IP ATR AXL ATXN10 ATP6V0C BCLAF1 BIRC5 ATRX ATM BIN1 ATG5 BAP1 BAG3 ATG7 BCL11B AURKB ASPH ATF6 BCL2L1
Column: DataSheet_1.pdf-1-ARRB1

Genes (38): CCNA2 CALR BNIP3L BRAF BMP4 BTG2 BRD4 CARM1 CCND1 CBX7 BMI1 BTG1 CAPNS1 BRCA1 CCN6 CBS CDC25A CASP2 BTG3 CCND3 BMPR2 CBX5 CCNB1 CD28 CBX8 BRD7 CCN2 BUB1 BRIP1 BUB1B CAV1 CAVIN1 CD82 CCL2 CD40LG CARF CD34 BMS1
Column: DataSheet_1.pdf-2-BLVRA

Genes (38): CDK5 CLSPN CLPP CLCA2 CNOT6L CDK4 CDC6 CIP2A CHEK2 CDK2 CDK18 CNOT6 CHEK1 CIT CDC7 CDK2AP1 CDCA4 CENPA CHD5 CDCA2 CHUK CHAF1B CEACAM1 CDK5R1 CDKN2B CDK1 CDK6 CDH1 CDKN1B CDKN1A CEBPG CEBPB CDKN2A CKAP2 CDKN1C CDKN2AIP CKB CLU
Column: DataSheet_1.pdf-3-CDC45

Genes (38): CRISPLD2 DICER1 CTNNB1 CSNK1A1 CPEB1 CTSB CTNNAL1 DDIT4 DAO DIDO1 DDB2 DLC1 DNMT3B DGCR8 DHCR24 CSNK2A1 DEK DIRAS3 DKC1 CTH CREG1 DEPTOR DNMT1 DHX9 DHRS2 DNMT3A DDB1 CUL4B CPT1C CYP26A1 CXCR2 CTSD CYB5R3 DMTF1 DDAH2 CYBB CXCL1 CUX1
Column: DataSheet_1.pdf-4-COX5B

Genes (38): DYRK1A ECT2 ERBB2 DTL EHF EPHA5 EIF4EBP1 DUSP21 EPOR EHMT2 EGLN1 EP300 E2F1 DPP4 EIF4E EGR2 ENG EIF4G2 E2F3 EIF2AK3 ENO1 ENTPD7 DUSP6 EEF1E1 ELAVL1 ERCC1 ELOA EPHA3 E2F7 EIF2AK2 EGFR ENDOG EID3 DUSP1 DPY30 DUSP16 DUSP3 EPAS1
Column: DataSheet_1.pdf-5-DOT1L

Genes (38): FGFR2 FNTB FBXW11 FOXD1 FOXO4 ERVW-1 FGF21 FOS ETV6 FOXM1 FOXQ1 ESR1 EWSR1 FOXO3 FOXP1 FOXA1 ETS1 FANCD2 FBXO4 EZH2 FOXO1 FASN FBXO22 FSCN1 FIS1 ESRRB FDPS FLT1 ETS2 FOXP3 FBXO31 FERMT1 FGFR1 FBXO5 FASTK ESPL1 FERMT2 FGFR3
Column: DataSheet_1.pdf-6-ERRFI1

Genes (38): GRSF1 GNG11 GRK6 HAUS4 HDAC4 GMPS HIF1A G6PD GADD45G GSK3B HDAC2 GPC3 GRPR GRIK2 GRK4 HEPACAM HAS1 GEMIN2 GAPDH GDF15 FXR1 HDAC3 GATA4 HIRA HIPK2 HDAC7 HBP1 GKN1 GMNN GSK3A GJA1 HELLS GRN GGCT GNMT GTSE1 GLI1 HDAC1
Column: DataSheet_1.pdf-7-FXN

Genes (38): HMGA2 HNRNPC IGFBP1 HNRNPD HSPA9 HSPB1 IFI16 HSPA2 HJURP ID1 IGFBP7 HSP90AB1 HYOU1 HNRNPA1 HRAS HK3 HSPA1A IGFBP5 IKBKG HNRNPAB HMGCR HNRNPA3 HMGB1 HMGB3 IL1A HSF1 HS2ST1 IL1R1 HMGA1 HSPA5 IGFBP3 IFNG HMGB2 HSP90AA1 HOXA9 IL1RN HOPX HTRA1
Column: DataSheet_1.pdf-8-HIVEP1

Genes (38): INCENP KDM4A KDR ITPR2 ITPR1 ILK KEAP1 KIF11 KDM5B ITPKB IRF5 INPP4B JUN KDM4C JUNB KCNJ12 IMMT KDM1A ING2 JAK2 ITPR3 KCNA1 IRF3 ITGB4 ITSN2 ITPK1 IL6 IRF7 KDM6B ITGB3 ING5 ILF3 KAT5 KDM2B JPT1 IRF1 IRAK4 ING1
Column: DataSheet_1.pdf-9-IL24

Genes (37): LCN2 LIMK1 LIN54 KIFC1 MAD1L1 LY6D LEO1 LRRK2 LOXL2 MAD2L1 LOX MAP2K1 LATS1 KNDC1 LMNB1 LPAR1 KRT19 KSR2 MAEL LAYN LBR KIF2C LIMA1 MAF LATS2 LGALS3 MAP2K3 LIN9 MAGOHB MAP2K2 LMNA LPAR3 LAMP2 KL KLF4 LIN52 MAGEA2
Column: DataSheet_1.pdf-10-KIF20A

Genes (37): MDH1 ME2 MEN1 MED12 MCRS1 ME1 MAVS MAPK9 MCAM MCL1 METTL14 MAPK12 MARCKS MAP3K6 MDK MIF MEOX1 MAPK14 MCU MCM7 MAPK1 MEF2A MCM3AP MAP3K7 MAST1 MECP2 MDM2 MDP1 MAPKAPK5 MARCHF5 MAP4K1 MEIS2 MAP2K7 MAP3K5 MET MAP3K14 MATK
Column: DataSheet_1.pdf-11-MAP2K6

Genes (38): MORC3 MYD88 MRTFB MVK MMP9 MST1 MUS81 NBN NCAPH2 MOS NBR1 MKRN1 MVP MUC4 MITF MYLK NAMPT NADK MORF4L1 MTOR MYBL2 NDRG1 MT1G MTHFD2 MOB3A MTDH MXD4 MSN MNX1 NANOG MME MYCN MYBBP1A MYC NCAPG2 MRTFA NACC1 MMP7
Column: DataSheet_1.pdf-12-MINK1

Genes (38): NOX4 NEK1 NEK6 NUAK1 NUDT5 NR1H2 NF2 OPA1 NOTCH3 NR2E1 NTN4 NOLC1 NOX1 NRSN2 ORAI1 NEK9 OGT NRAS NLRX1 NEDD4 NEK2 NFKB2 NFE2L2 NUAK2 NOTCH1 NIPA2 OGG1 NPM1 NLK NRF1 NHEJ1 NUTF2 NINJ1 NQO1 NEK4 NFKBIA NSUN2 NF1
Column: DataSheet_1.pdf-13-NDST2

Genes (37): PGR PEX19 PBRM1 PHB2 PAK2 PDCD4 PIR PEA15 OXTR PINX1 PDCD11 PIK3R5 PINK1 PAK4 PIM1 PDIK1L PDCD10 PHB1 PATZ1 PAX8 PAPSS2 PIK3C2A PELP1 OTX2 PCGF2 P2RY14 PHGDH PIN1 PI4KB PIK3CA PDZD2 PARK7 PDGFB PEBP1 PARP1 P3H1 PDPK1
Column: DataSheet_1.pdf-14-ORC1

Genes (38): PPARGC1A PML PRKCD PRODH POU5F1 POU3F1 PLD2 PNPT1 PSMB5 PPM1B PRKDC PTEN PRMT1 PMVK PPIB PPP2R1A PSMA2 PPP1R13B PTGS2 PPARG PRPF19 PLA2G2A PON1 PPM1D PLK1 PLA2R1 PSMB1 POT1 PRKCH PRKD1 PRKD2 PPP2R5A PRKAA2 PRKN PRMT6 PSMD14 PROX1 PSMA5
Column: DataSheet_1.pdf-15-PITX1

Genes (38): RAF1 RBBP4 RELA RCC1 RASSF4 PTPN6 RBP2 PTPN1 RECQL4 RHOA RAD23B RASSF1 RNASEL RAN RNASEH2B RAD51C RARB RBL2 RBPJ RANBP9 RBL1 RACGAP1 RELB RASSF5 RNASEH2A RBM38 RAD21 RBM39 RECK RAP1GAP PURB RBP1 RB1 PTTG1 RBX1 RAPGEF4 RACK1 PYGL
Column: DataSheet_1.pdf-16-PTK2

Genes (38): SIX1 RPTOR SAT2 RUVBL2 SETD1A SDC1 SFRP1 RPS14 RUNX1 SIRT6 SIK1 SERPINB2 SGK1 RRAS2 SIRT7 SELENOH SFN SENP1 RRAD SIRT1 RRM2B SIN3B RPL11 RPS6KB1 SAMHD1 RTN4 SERPINE1 SALL1 SELENBP1 SIAH1 SIRT2 RRP8 RRM2 RPS9 SENP7 SIRT3 RRM1 S100A6
Column: DataSheet_1.pdf-17-ROMO1

Genes (38): SMC2 SLC13A3 SMAD2 SRC SMARCA4 SOX1 SMG1 SOX2 SPARC SNAI1 SLC5A2 SMARCA2 SORBS2 SMARCD1 SPHK1 SOCS1 SOX4 SLC52A1 SMAD1 SOD1 SP1 SPOP SREBF1 SOX5 SKP2 SMAD6 SMAD3 SMURF2 SLC25A5 SMC1A SMAD5 SOD2 SMARCB1 SLC31A2 SPIN1 SPAG9 SLC16A7 SPI1
Column: DataSheet_1.pdf-18-SIX6

Genes (37): TBK1 TFDP1 STAT1 SYT7 STIM1 STUB1 TBX3 SUV39H1 STK40 TGFB2 TACC3 STAT3 SUPT5H TERF2 STK32C STAT5B STAG2 STAT6 SUMO2 SRSF2 STK4 SYK TEAD4 TAGLN SRSF3 SYT1 SUZ12 TBPL1 SRSF1 SUMO3 SSX2 TBX2 TERT TFG STAT5A TGFB1I1 TEAD1
Column: DataSheet_1.pdf-19-SRF

Genes (37): TLR10 TSC22D1 TLR3 TTK TOPBP1 TRA2B TOM1 TGFBR1 TP53I3 TGFBR2 TXNIP TNFSF15 TRPM7 TLR2 THRB TLR4 TPP1 TOP3A TPX2 TRIM28 TIGAR TRRAP TXN TIMELESS TRDMT1 TNFSF13 TLR8 TWIST2 TWIST1 TPR TP53 TRPM8 TMEM9B TP63 TP53INP1 TP53BP1 TP53BP2
Column: DataSheet_1.pdf-20-TGFBI

Genes (38): XIAP USP1 VCAN XPC TYMS UBE2V1 XAF1 UBE3A UBE2V2 YEATS4 WNT7B WNT2 UBE2C WNT5A YBX1 USP28 YAP1 VENTX UBE2N YPEL3 VDR ULK3 UBE2I YWHAB WNT16 UBTD1 UHRF1 WRN WIPI1 WIF1 UTP6 WSB1 WWP1 WT1 YWHAZ WEE1 XPO1 VEGFA
Column: DataSheet_1.pdf-21-TYK2

Genes (11): ZNF207 ZFP36 ZFX ZNF217 ZEB1 ZCCHC10 ZNF148 ZDHHC3 ZMYND11 ZMPSTE24 ZMAT3
Column: DataSheet_1.pdf-22-YY1

Paper: PMC10881763
